Source: Rummagene, which extracts columns of genes from supplementary tables. Genes are given as human symbols even where the study used another organism, and not in the table's order.

Genes (8): GAPDH NSUN2 NSUN3 NSUN4 NSUN5 NSUN6 NSUN7 PINK1
Column: JDI-16-2005.nxml-Table_1-Gene

Paper: PMC12578655
